Paper: PMC5662546
Gene lists read by software from the paper's tables and supplementary files (Rummagene). Names were converted to human gene symbols, whatever the organism studied; row order is not kept.

Column: fimmu-08-01383.nxml--Bone_marrow_derived_macrophages
Caption: TLR agonist. Measurements by the Griess assay revealed that SMT reduced the levels of NO**2**  Summary of TLR-mediated activation of macrophages in synergy with IFN-γTLRTLR4TLR1/2TLR2/6TLR3TLR5TLR7TLR9
Genes (5): TLR3 TLR4 TLR5 TLR7 TLR9
